Source: Rummagene, which extracts columns of genes from supplementary tables. Genes are given as human symbols even where the study used another organism, and not in the table's order.

Genes (12): CACNA1C ATP2A2 CACNA1I CACNB2 SCN9A CACNA1D SCN1A ATP2B2 KCNS3 KCNB1 HCN1 KCNN3
Column: v1.xml-Table_1-Gene; v1.xml-Table_2-Gene

Paper: PMC4776655
